Paper: PMC4695334 (part 1 of 2)
Gene lists read by software from the paper's tables and supplementary files (Rummagene). Names were converted to human gene symbols, whatever the organism studied; row order is not kept.

Column: mmc3.xls-MDA_signatures-MDA-unique_genes
Caption: set (genes with lower levels of TSS DNA methylation in the corresponding BTIC type) (**Table S2**)  Table S2. SMAD3-High, Open Chromatin-High, and DNA Hypo-methylation Gene Sets, Related to Figure 3An Excel file providing the lists of genes in the SMAD3-high, open chromatin-high and DNA hypomethylation sets for each BTIC type
Genes (53): ABHD12, ACTG2, ADAMTS6, ANKRD1, APBB1IP, ARHGAP22, ASB1, BCAT1, CCN2, CMKLR1, COL27A1, COL4A2, CTNS, CYP26B1, DHRS2, DKK3, DNAJB5, E2F7, FHL3, GNG2, GPAM, GSTO1, IGDCC4, IGFBP6, ITGAE, ITGB1, JMJD6, LARP6, MPP4, MTHFD1L, NOP58, NRP1, NT5DC2, NXT1, P4HTM, PHLDB1, RFTN1, RHBDF2, RRAD, RUSC2, SACS, SGCA, SRGN, ST3GAL5, TIAM2, TLN1, TMEM145, TRIO, UQCC1, VASH1, VGLL3, WDR54, ZC3H12C

Column: mmc3.xls-MDA_signatures-OB_overbound
Genes (309): ABCA3, ABCC2, ABHD12, ABL1, ACACB, ACCS, ACLY, ACTA2, ACTG2, ADA, ADAM8, ADAMTS6, ADD3, ADM, AFAP1L2, AKNAD1, ALPK2, ALS2, ANAPC13, ANKRD1, ANKRD28, ANXA10, AP1S2, APBB1IP, APCDD1L, ARFGAP1, ARHGAP22, ARHGDIB, ASB1, ATOH8, ATXN7L2, B9D1, BACH2, BASP1, BCAT1, BCL11A, BHLHE40, BLTP3B, BMF, BMP4, BPGM, BTBD10, C10orf90, CACHD1, CAV1, CAVIN3, CCDC80, CDC42EP3, CDH4, CELF6, CENPF, CHRNA9, CHST15, CHST3, CKAP2, CMKLR1, CNIH3, CNKSR3, COL13A1, COL1A1, COL27A1, COL4A1, COL4A2, COL4A6, COL6A3, CPNE8, CRACR2B, CRADD, CTNNAL1, CTNS, CYB561A3, CYFIP2, CYP26B1, CYTH4, D2HGDH, DDX21, DENND2A, DHRS2, DKK3, DLGAP4, DNAJB5, DNER, DNM1L, DOCK10, DPYSL3, DYSF, E2F7, ECSCR, EDIL3, ELK3, ENPP1, EPS8, ERGIC1, ETV1, F13A1, FAH, FAM184A, FGGY, FHL1, FHL3, FLNC, FMN2, FN1, FNDC3A, FOSL1, FOXN3, FOXP1, FURIN, FXR2, FYRD1, FZD2, GK, GLI2, GLIPR1, GNG2, GPAM, GSTO1, HBEGF, HDGFL3, HJURP, HPCAL1, IGDCC4, IGF2R, IGFBP1, IGFBP4, IL1A, INSC, IPO4, IRF2BPL, IRS1, IRS2, ITGA1, ITGAE, ITGB1, ITPRIP, JMJD6, KAZALD1, KCTD11, KLF12, KLHL4, LAMA5, LARP6, LBH, LEF1, LIAT1, LMBRD1, LOXL4, LRMDA, LRP4, MCTP1, MED24, MEF2C, MFAP2, MGST1, MOB3B, MOXD1, MPP4, MSANTD3-TMEFF1, MTHFD1L, MYOM3, NAA38, NAV3, NBEA, NCS1, NFIX, NGF, NIBAN1, NOP58, NPAS2, NPC2, NRP1, NT5DC1, NT5DC2, NUDT7, NXT1, OPTN, OTULINL, P2RY6, P4HTM, PAG1, PAK6, PARN, PBX3, PCBP4, PCGF1, PFN2, PHKB, PHLDA1, PHLDB1, PHYH, PIEZO2, PIK3CD, PLAUR, PLCB1, PLCD3, PLCE1, PLD5, PLSCR4, PODXL, PPARGC1A, PPRC1, PRDM8, PROS1, PRTFDC1, PSMB7, PTHLH, PVR, PYROXD2, RAB27A, RBMS3, RBPJ, RESF1, RETREG1, REV3L, RFTN1, RGS10, RHBDF2, RHOJ, RIC8A, RIGI, RIN1, RIN2, RNASET2, RNF182, RNLS, ROPN1L, RPL36A-HNRNPH2, RPS24, RPS6KA2, RRAD, RRAS2, RTN1, RUSC2, S100A6, SACS, SASH1, SDCBP, SDCCAG8, SEMA3A, SEMA5A, SEMA6C, SFR1, SGCA, SH3BGRL, SH3BP5L, SHISA2, SLC20A1, SLC25A30, SLC29A1, SLC37A2, SLC38A6, SLC68A1, SLCO4A1, SLITRK6, SNAP25, SNTB1, SNX21, SPDL1, SPHK1, SPOCK1, SPRED1, SRGN, SRPX, SSH1, SSPN, SSR3, ST3GAL1, ST3GAL5, ST8SIA1, STEAP3, STMN3, STOML2, SYNJ2, TAF4B, TCF4, TENM3, TGFB2, TGFBR2, THOP1, TIAM2, TLN1, TM7SF3, TMEM145, TMEM164, TMEM17, TMEM71, TOX2, TRAM2, TRIM8, TRIO, TSHZ1, TSPAN7, TTPAL, TUBB6, TUBGCP2, UBE2E3, UCK2, UQCC1, VASH1, VAT1L, VGLL3, VSTM2L, WDR54, WNT5B, XIRP2, ZC3H12C, ZFP69B, ZFYVE27, ZNF143

Column: mmc3.xls-MDA_signatures-UB_underbound
Genes (186): ABHD12, ADAM8, ADAMTS6, ADD3, AFAP1L2, AKR1B1, ALPK2, ANKRD1, ANKRD28, APBB1IP, APCDD1L, ARHGAP22, ARMCX1, ATOH8, BACH2, BASP1, BCAT1, BCL11A, BMF, BMP4, C10orf90, C5, CACHD1, CALD1, CAVIN3, CCN2, CDH4, CFAP45, CHST3, CMKLR1, COL13A1, COL1A1, COL27A1, COL4A1, COL4A2, COL4A5, COL4A6, CPNE8, CTNNAL1, CYFIP2, CYP27A1, CYTH4, DLGAP1, DLGAP4, DNER, DOCK10, DOCK2, DPYSL3, DYSF, E2F7, EDIL3, EMP3, ENPP1, EPSTI1, F13A1, FHL3, FIG4, FLNC, FMN2, FN1, FNDC3A, FOXA2, FOXN3, FOXP1, FURIN, FYRD1, FZD8, G0S2, GALM, GBP2, GJA1, GLI2, GLIPR1, GNG11, GNG2, GSTO1, HDGFL3, HMGN5, HMSD, HSF2BP, IGDCC4, IGFBP4, IL1A, IL6, IRS2, ITGA1, ITGB1, JMJD6, KLF12, KLHDC9, KLHL4, LBH, LMBRD1, LRMDA, MAMDC2, MCTP1, MEF2C, MERTK, MFAP2, MOB3B, MOXD1, MSANTD3-TMEFF1, MTHFD1L, NAV3, NBEA, NGF, NIBAN1, NIM1K, NLGN1, NRP1, NUDCD1, NXT1, P4HTM, PAG1, PBX3, PCOLCE2, PDK4, PFN2, PHLDB1, PIEZO2, PLCB1, PLCE1, PLD5, PODXL, PPARG, PPARGC1A, PPP1R3C, PROS1, PRTFDC1, PTHLH, RAB37, RALGPS1, RBMS3, REV3L, RFTN1, RGS10, RNF182, RNLS, RPS6KA2, RRAD, RTN1, RUSC2, SACS, SASH1, SDCCAG8, SEMA3A, SEMA5A, SHISA2, SIPA1L2, SLAIN1, SLC20A1, SLC29A1, SLC2A12, SLC37A2, SLC38A6, SLITRK6, SNTB1, SPOCK1, SRGN, SRPX, SSH1, SSPN, ST3GAL5, STC1, SYNJ2, TBC1D2B, TBC1D8, TCF4, TENM3, TFPI2, TGFBR2, TIAM2, TLN1, TOX2, TRIM68, TRIO, TUBGCP2, UBN1, UQCC1, VAT1L, VGLL3, VWA5A, WDR54, XIRP2, ZC3H12C, ZSCAN31

Column: mmc3.xls-MDA_signatures-Unnamed_3
Genes (272): ABHD12, ABL1, ACACB, ACCS, ACTA2, ACTG2, ADA, ADAMTS1, ADAMTS6, ADD3, ADORA2B, ADRB2, AFAP1L2, AKNAD1, ALPK2, ALS2, ANKRD1, ANKRD28, ANXA10, APBB1IP, APCDD1L, ARFGAP1, ARHGAP22, ARHGDIB, ASB1, ATOH8, ATXN7L2, B9D1, BACH2, BASP1, BCAT1, BCL11A, BLTP3B, BMF, BMP4, BPGM, BTBD10, C10orf90, CACHD1, CALD1, CAPN5, CAV1, CCDC80, CCN2, CELF6, CEP95, CHST3, CKAP2, CMKLR1, CNIH3, CNKSR3, COL13A1, COL1A1, COL27A1, COL4A1, COL4A2, COL6A3, CPNE8, CRACR2B, CRADD, CTNNAL1, CTNS, CYFIP2, CYP26B1, D2HGDH, DDX21, DKK3, DLGAP4, DNAJB5, DOCK10, DPYSL3, DYSF, E2F7, EDIL3, ELK3, ENPP1, EPHA4, EPS8, ERGIC1, ETV1, EXOC6, F13A1, FAM184A, FGGY, FHL1, FHL3, FLNC, FMN2, FN1, FNDC3A, FOXP1, FURIN, FYRD1, FZD2, FZD8, GBP2, GLI2, GLIPR1, GNG2, GPAM, GSTO1, HDGFL3, HEY2, HMOX1, HPCAL1, HSF2BP, IGDCC4, IGF1R, IGF2R, IGFBP4, IGFBP6, IL18R1, IL1A, IL6, IRS1, IRS2, ITGA1, ITGAE, ITGB1, IVNS1ABP, JMJD6, KAZALD1, KCTD11, KDM6B, KLF12, KLHL4, LARP6, LBH, LEF1, LIAT1, LOXL4, LRMDA, LRP4, LRRC20, MAGI1, MAPKAP1, MCTP1, MED24, MEF2C, MICAL2, MOB3B, MOXD1, MPP4, MSANTD3-TMEFF1, MTHFD1L, MYOM3, NAA38, NAV3, NBEA, NCS1, NEDD4L, NFIX, NGF, NIBAN1, NOP58, NPC2, NR6A1, NRP1, NT5DC2, NUDT7, NXT1, NYNRIN, OTULINL, P2RY6, P4HTM, PBX3, PCGF1, PDGFC, PFN2, PHLDA1, PHLDB1, PIEZO2, PIK3CD, PLCB1, PLCD3, PLCE1, PLSCR4, PODXL, PPARG, PPARGC1A, PPRC1, PRDM8, PRTFDC1, PTHLH, PTPRK, PVR, PYROXD2, RAB37, RALGPS1, RBMS3, RBPJ, RETREG1, REV3L, RFTN1, RGCC, RGS10, RHBDF2, RHOJ, RIC8A, RIN1, RIN2, RNASET2, RNF182, RNLS, ROPN1L, RPS24, RPS6KA2, RRAD, RRAS2, RSPRY1, RTN1, RUSC2, SACS, SASH1, SDCCAG8, SEMA5A, SEMA6C, SFR1, SGCA, SH3BGRL, SLC20A1, SLC25A30, SLC29A1, SLC37A2, SLC38A6, SLITRK6, SNAP25, SPHK1, SPOCK1, SPRED1, SRGN, SRPX, SSH1, SSPN, ST3GAL5, ST8SIA1, STOML2, SYNJ2, TAF4B, TBC1D2B, TCF4, TENM3, TGFB2, TGFBR2, THOP1, TIAM2, TLN1, TM7SF3, TMEM145, TMEM164, TMEM71, TOX2, TRAM2, TRIM8, TRIML2, TRIO, TRMT5, TSHZ1, TUBB6, UBE2E3, UCK2, UQCC1, VASH1, VAT1L, VGLL3, WDR43, WDR54, WNT5B, XIRP2, ZC3H12C, ZFP69B, ZNF143

Column: mmc3.xls-MDA_signatures-Unnamed_4
Genes (384): ABCA3, ABCC2, ABHD12, ABL1, ACACB, ACCS, ACLY, ACTA2, ACTG2, ADA, ADAM8, ADAMTS1, ADAMTS6, ADD3, ADM, ADORA2B, ADRB2, AFAP1L2, AKNAD1, AKR1B1, ALPK2, ALS2, ANAPC13, ANKRD1, ANKRD28, ANXA10, AP1S2, APBB1IP, APCDD1L, ARFGAP1, ARHGAP22, ARHGDIB, ARMCX1, ASB1, ATOH8, ATXN7L2, B9D1, BACH2, BASP1, BCAT1, BCL11A, BHLHE40, BLTP3B, BMF, BMP4, BPGM, BTBD10, C10orf90, C5, CACHD1, CALD1, CAPN5, CAV1, CAVIN3, CCDC80, CCN2, CDC42EP3, CDH4, CELF6, CENPF, CEP95, CFAP45, CHRNA9, CHST15, CHST3, CKAP2, CMKLR1, CNIH3, CNKSR3, COL13A1, COL1A1, COL27A1, COL4A1, COL4A2, COL4A5, COL4A6, COL6A3, CPNE8, CRACR2B, CRADD, CTNNAL1, CTNS, CYB561A3, CYFIP2, CYP26B1, CYP27A1, CYTH4, D2HGDH, DDX21, DENND2A, DHRS2, DKK3, DLGAP1, DLGAP4, DNAJB5, DNER, DNM1L, DOCK10, DOCK2, DPYSL3, DYSF, E2F7, ECSCR, EDIL3, ELK3, EMP3, ENPP1, EPHA4, EPS8, EPSTI1, ERGIC1, ETV1, EXOC6, F13A1, FAH, FAM184A, FGGY, FHL1, FHL3, FIG4, FLNC, FMN2, FN1, FNDC3A, FOSL1, FOXA2, FOXN3, FOXP1, FURIN, FXR2, FYRD1, FZD2, FZD8, G0S2, GALM, GBP2, GJA1, GK, GLI2, GLIPR1, GNG11, GNG2, GPAM, GSTO1, HBEGF, HDGFL3, HEY2, HJURP, HMGN5, HMOX1, HMSD, HPCAL1, HSF2BP, IGDCC4, IGF1R, IGF2R, IGFBP1, IGFBP4, IGFBP6, IL18R1, IL1A, IL6, INSC, IPO4, IRF2BPL, IRS1, IRS2, ITGA1, ITGAE, ITGB1, ITPRIP, IVNS1ABP, JMJD6, KAZALD1, KCTD11, KDM6B, KLF12, KLHDC9, KLHL4, LAMA5, LARP6, LBH, LEF1, LIAT1, LMBRD1, LOXL4, LRMDA, LRP4, LRRC20, MAGI1, MAMDC2, MAPKAP1, MCTP1, MED24, MEF2C, MERTK, MFAP2, MGST1, MICAL2, MOB3B, MOXD1, MPP4, MSANTD3-TMEFF1, MTHFD1L, MYOM3, NAA38, NAV3, NBEA, NCS1, NEDD4L, NFIX, NGF, NIBAN1, NIM1K, NLGN1, NOP58, NPAS2, NPC2, NR6A1, NRP1, NT5DC1, NT5DC2, NUDCD1, NUDT7, NXT1, NYNRIN, OPTN, OTULINL, P2RY6, P4HTM, PAG1, PAK6, PARN, PBX3, PCBP4, PCGF1, PCOLCE2, PDGFC, PDK4, PFN2, PHKB, PHLDA1, PHLDB1, PHYH, PIEZO2, PIK3CD, PLAUR, PLCB1, PLCD3, PLCE1, PLD5, PLSCR4, PODXL, PPARG, PPARGC1A, PPP1R3C, PPRC1, PRDM8, PROS1, PRTFDC1, PSMB7, PTHLH, PTPRK, PVR, PYROXD2, RAB27A, RAB37, RALGPS1, RBMS3, RBPJ, RESF1, RETREG1, REV3L, RFTN1, RGCC, RGS10, RHBDF2, RHOJ, RIC8A, RIGI, RIN1, RIN2, RNASET2, RNF182, RNLS, ROPN1L, RPL36A-HNRNPH2, RPS24, RPS6KA2, RRAD, RRAS2, RSPRY1, RTN1, RUSC2, S100A6, SACS, SASH1, SDCBP, SDCCAG8, SEMA3A, SEMA5A, SEMA6C, SFR1, SGCA, SH3BGRL, SH3BP5L, SHISA2, SIPA1L2, SLAIN1, SLC20A1, SLC25A30, SLC29A1, SLC2A12, SLC37A2, SLC38A6, SLC68A1, SLCO4A1, SLITRK6, SNAP25, SNTB1, SNX21, SPDL1, SPHK1, SPOCK1, SPRED1, SRGN, SRPX, SSH1, SSPN, SSR3, ST3GAL1, ST3GAL5, ST8SIA1, STC1, STEAP3, STMN3, STOML2, SYNJ2, TAF4B, TBC1D2B, TBC1D8, TCF4, TENM3, TFPI2, TGFB2, TGFBR2, THOP1, TIAM2, TLN1, TM7SF3, TMEM145, TMEM164, TMEM17, TMEM71, TOX2, TRAM2, TRIM68, TRIM8, TRIML2, TRIO, TRMT5, TSHZ1, TSPAN7, TTPAL, TUBB6, TUBGCP2, UBE2E3, UBN1, UCK2, UQCC1, VASH1, VAT1L, VGLL3, VSTM2L, VWA5A, WDR43, WDR54, WNT5B, XIRP2, ZC3H12C, ZFP69B, ZFYVE27, ZNF143, ZSCAN31

Column: mmc3.xls-MDA_signatures-Unnamed_5
Genes (121): ADAM8, ADAMTS1, ADRB2, AKR1B1, APCDD1L, ARMCX1, ASIC2, B3GALT4, BCAT1, BMP2, BMP4, CACHD1, CAVIN2, CAVIN3, CCDC106, CDH4, CDK6, CGB7, CMBL, COL4A1, COL4A2, CPNE8, CPVL, CYP27A1, CYP2A13, CYP4V2, DOCK10, DYSF, E2F7, EBP, EMP3, EPHX4, EPSTI1, FHL1, FLNC, FOXA2, FOXQ1, FTSJ1, FUCA1, FZD8, G0S2, GALM, GK, GNG11, GPR162, GSTM1, HCCS, HDGFL3, HMSD, IGDCC4, IGFBP1, IGFBP4, ITGAE, KAZALD1, KBTBD11, KCNS3, KLF12, KLHDC9, LARP6, LBH, LCTL, LHB, LOXL4, LRP4, LRRC20, MAMDC2, MELTF, MERTK, MOB3B, NGF, NIM1K, NLGN1, NYNRIN, OSR1, P2RY6, P4HTM, PADI3, PCOLCE2, PCSK9, PDK4, PEG10, PLCE1, PLD5, PORCN, PPARG, PPP1R3C, PPP1R9A, PRCD, PRDM8, PRTFDC1, PWWP3B, RAB38, RIIAD1, RNF182, RNLS, RRAD, RRAGB, S100A6, SCIN, SEMA5A, SEMA6C, SGCE, SLC26A2, SLC29A1, SLC2A12, SLC38A11, SLC9A7, SMPX, SRPX, SSPN, TCEA3, TFPI2, TRIM2, TRIM68, TUBB6, UAP1L1, UQCC1, VGLL3, ZNF185, ZNF483, ZSCAN31

Column: mmc3.xls-HCC_signatures-HCC-unique_genes
Genes (28): APOBEC3A_B, C9orf152, CDH3, CORO2A, ENDOD1, FOXA1, GJB3, GRAMD2A, HES1, IRF6, LPCAT2, MMP13, MRE11, MTSS1, MUC16, MYH14, NEURL1B, PALMD, PRSS22, PSIP1, RIOX2, RMI2, SLC5A1, SPINT1, SULF2, TRIP13, TRPV6, URB1

Column: mmc3.xls-HCC_signatures-OB_overbound
Genes (141): ABHD5, AGRN, ANKRD22, APOBEC3A_B, ARK2C, ATAD2, AUNIP, BIK, BRIX1, C9orf152, CAPN12, CCDC18, CCP110, CDCA7, CDH3, CENPN, CERCAM, CGN, CHAF1B, CORO2A, CTSB, DCTPP1, DEK, DIP2B, DSCC1, E2F2, EDEM1, ELOVL6, ENDOD1, ENSA, EPN3, EXD3, FAP, FHDC1, FIRRM, FOXA1, GART, GGCT, GJB3, GLRB, GMNN, GMPS, GOLT1A, GRAMD2A, GRWD1, GSN, GSR, H4C3, HADHB, HEATR3, HES1, HOXC13, IER5, IFT25, IRF6, ITGB6, JUP, KDM5B, KLHL24, KLHL8, KNSTRN, KRT16, LIPG, LPCAT2, LRRC8B, LSM10, MANBA, MCAT, MCL1, MCRIP2, MED15, MMP13, MRE11, MRPL58, MSRB1, MT1X, MTSS1, MUC16, MYB, MYH14, NAMPT, NASP, NECAP1, NECTIN4, NEURL1B, NEURL3, NHS, NOTCH3, NRBP1, PALMD, PANK2, PHF13, PIK3IP1, PIK3R3, PPARD, PRSS22, PSIP1, PSMG1, PTGR1, PTK7, RFC4, RIOK1, RIOX2, RMI2, RND1, RPS6KA5, S100A2, SAMD11, SCD5, SDC4, SEMA4B, SERPINB5, SESTD1, SHOC1, SLC1A3, SLC25A33, SLC27A2, SLC5A1, SPINT1, SPTSSB, STARD7, SULF2, TBC1D31, TIPRL, TK1, TMEM63B, TOPBP1, TOX3, TP53INP1, TRIP13, TRPV6, TTYH3, UBIAD1, URB1, VEGFB, XPR1, YEATS2, ZC3H7A, ZFC3H1, ZNF212, ZNF644

Column: mmc3.xls-HCC_signatures-UB_underbound
Genes (125): ABHD5, ADI1, AGRN, ANKRD22, APOBEC3A_B, ARK2C, ATAD2, AUNIP, BHLHE41, BIK, C9orf152, CCNE2, CDCA7, CDH3, CENPH, CGN, CHAF1B, CHRNA5, COQ2, CORO1A, CORO2A, CSPG5, CTSB, DBN1, DCTPP1, DEK, DIP2B, DSCC1, E2F2, EDEM1, ENDOD1, ENPP4, EPN3, EXO1, FOXA1, FSCN1, GART, GFPT2, GGCT, GJB3, GMNN, GOLT1A, GRAMD2A, GSN, GSR, H3C4, H4C3, HELZ, HES1, HES2, HOXC13, HPRT1, IER5, IGFBP5, IRF6, ITGB6, JUP, KLHL24, KLHL8, KRT16, LIPG, LPCAT2, LRP8, LRRC8B, MANBA, MCM3, MED15, MFSD1, MT1F, MTSS1, MYB, MYH14, NAMPT, NECAP1, NECTIN4, NEIL3, NEURL1B, NOTCH3, OSGEPL1, PALMD, PIK3R3, PLXNA3, PRKCZ, PRSS22, PSIP1, PSMG1, PTGR1, PTK7, RAD54B, RFC4, RMI2, RND1, RRM2, RTL8C, SAMD11, SDC4, SEH1L, SEMA4B, SERPINB5, SHOC1, SLC1A3, SLC25A33, SLC27A2, SLC40A1, SPC25, SPINT1, SPTSSB, SRM, STARD7, SULF2, TBC1D31, TEDC1, TEDC2, TOX3, TP53INP1, TRIP13, TRPV6, TTF2, TTYH3, TYMP, URB1, YEATS2, ZFC3H1, ZNF212, ZNF644

Column: mmc3.xls-HCC_signatures-Unnamed_3
Genes (113): ADI1, AGRN, APOBEC3A_B, ARK2C, ATAD2, BIK, C1orf74, C9orf152, CAPN12, CCDC18, CCP110, CDH3, CENPI, CENPN, CGN, CHAF1B, CHORDC1, CIB1, CORO2A, CTSB, E2F2, EDEM1, ENDOD1, ENSA, FIRRM, FOXA1, GGCT, GJB3, GMNN, GRAMD2A, GSN, GSR, H3C4, HES1, HOXC13, IER5, IRF6, ITGB6, JUP, KLHL8, KRT16, KRT6B, LIPG, LPCAT2, LRP8, LRRC8B, MANBA, MASTL, MCAT, MED15, MMP10, MMP13, MRE11, MT1X, MTSS1, MUC16, MYB, MYH14, NAMPT, NECTIN4, NEIL3, NEURL1B, NEURL3, NOTCH3, OIP5, PALMD, PIK3IP1, PIK3R3, PLXNA3, POFUT2, PPARD, PRSS22, PSIP1, PTGR1, PTK7, RFC4, RIOX2, RMI2, RND1, SCD5, SDC4, SEMA4B, SERPINA3, SERPINB5, SLC1A3, SLC25A33, SLC27A2, SLC5A1, SLC6A16, SLC6A8, SMC4, SPINT1, SPTSSB, STARD7, SULF2, TBC1D31, TCP1, TK1, TMEM63B, TOX3, TP53INP1, TRIP13, TRPV6, TTYH3, TYMP, URB1, VEGFB, XPR1, YEATS2, ZC3H7A, ZFC3H1, ZNF212, ZNF644

Column: mmc3.xls-HCC_signatures-Unnamed_4
Genes (192): ABHD5, ADI1, AGRN, ANKRD22, APOBEC3A_B, ARK2C, ATAD2, AUNIP, BHLHE41, BIK, BRIX1, C1orf74, C9orf152, CAPN12, CCDC18, CCNE2, CCP110, CDCA7, CDH3, CENPH, CENPI, CENPN, CERCAM, CGN, CHAF1B, CHORDC1, CHRNA5, CIB1, COQ2, CORO1A, CORO2A, CSPG5, CTSB, DBN1, DCTPP1, DEK, DIP2B, DSCC1, E2F2, EDEM1, ELOVL6, ENDOD1, ENPP4, ENSA, EPN3, EXD3, EXO1, FAP, FHDC1, FIRRM, FOXA1, FSCN1, GART, GFPT2, GGCT, GJB3, GLRB, GMNN, GMPS, GOLT1A, GRAMD2A, GRWD1, GSN, GSR, H3C4, H4C3, HADHB, HEATR3, HELZ, HES1, HES2, HOXC13, HPRT1, IER5, IFT25, IGFBP5, IRF6, ITGB6, JUP, KDM5B, KLHL24, KLHL8, KNSTRN, KRT16, KRT6B, LIPG, LPCAT2, LRP8, LRRC8B, LSM10, MANBA, MASTL, MCAT, MCL1, MCM3, MCRIP2, MED15, MFSD1, MMP10, MMP13, MRE11, MRPL58, MSRB1, MT1F, MT1X, MTSS1, MUC16, MYB, MYH14, NAMPT, NASP, NECAP1, NECTIN4, NEIL3, NEURL1B, NEURL3, NHS, NOTCH3, NRBP1, OIP5, OSGEPL1, PALMD, PANK2, PHF13, PIK3IP1, PIK3R3, PLXNA3, POFUT2, PPARD, PRKCZ, PRSS22, PSIP1, PSMG1, PTGR1, PTK7, RAD54B, RFC4, RIOK1, RIOX2, RMI2, RND1, RPS6KA5, RRM2, RTL8C, S100A2, SAMD11, SCD5, SDC4, SEH1L, SEMA4B, SERPINA3, SERPINB5, SESTD1, SHOC1, SLC1A3, SLC25A33, SLC27A2, SLC40A1, SLC5A1, SLC6A16, SLC6A8, SMC4, SPC25, SPINT1, SPTSSB, SRM, STARD7, SULF2, TBC1D31, TCP1, TEDC1, TEDC2, TIPRL, TK1, TMEM63B, TOPBP1, TOX3, TP53INP1, TRIP13, TRPV6, TTF2, TTYH3, TYMP, UBIAD1, URB1, VEGFB, XPR1, YEATS2, ZC3H7A, ZFC3H1, ZNF212, ZNF644

Column: mmc3.xls-HCC_signatures-Unnamed_5
Genes (38): ARHGAP44, ARK2C, ATAD2, CITED4, COBL, CSMD1, CTPS1, DBN1, EIF2B3, ENDOD1, ENPP4, EXOSC2, FAM181B, FSCN1, GOLT1A, GRAMD2A, H3C4, HOXC13, HPRT1, IGFBP5, IRF6, LAMB1, LPCAT2, MAMLD1, MATN2, MFSD1, NAV2, NECTIN4, PLXNA3, PRKCZ, RTL8C, SERPINB5, SETBP1, SHOC1, SLC40A1, SLC6A8, SULF2, TGM2

Column: mmc3.xls-MDA_SMAD3_DNA_Me-MDA-unique_genes
Genes (43): ABHD12, ACTG2, ADAMTS6, ANKRD1, APBB1IP, ARHGAP22, ASB1, CCN2, CMKLR1, COL27A1, CTNS, CYP26B1, DHRS2, DKK3, DNAJB5, FHL3, GNG2, GPAM, GSTO1, IGFBP6, ITGB1, JMJD6, MPP4, MTHFD1L, NOP58, NRP1, NT5DC2, NXT1, PHLDB1, RFTN1, RHBDF2, RUSC2, SACS, SGCA, SRGN, ST3GAL5, TIAM2, TLN1, TMEM145, TRIO, VASH1, WDR54, ZC3H12C

Column: mmc3.xls-MDA_SMAD3_DNA_Me-Unnamed_1
Genes (10): BCAT1, COL4A2, E2F7, IGDCC4, ITGAE, LARP6, P4HTM, RRAD, UQCC1, VGLL3

Column: mmc3.xls-MDA_SMAD3_DNA_Me-Unnamed_2
Genes (111): ADAM8, ADAMTS1, ADRB2, AKR1B1, APCDD1L, ARMCX1, ASIC2, B3GALT4, BMP2, BMP4, CACHD1, CAVIN2, CAVIN3, CCDC106, CDH4, CDK6, CGB7, CMBL, COL4A1, CPNE8, CPVL, CYP27A1, CYP2A13, CYP4V2, DOCK10, DYSF, EBP, EMP3, EPHX4, EPSTI1, FHL1, FLNC, FOXA2, FOXQ1, FTSJ1, FUCA1, FZD8, G0S2, GALM, GK, GNG11, GPR162, GSTM1, HCCS, HDGFL3, HMSD, IGFBP1, IGFBP4, KAZALD1, KBTBD11, KCNS3, KLF12, KLHDC9, LBH, LCTL, LHB, LOXL4, LRP4, LRRC20, MAMDC2, MELTF, MERTK, MOB3B, NGF, NIM1K, NLGN1, NYNRIN, OSR1, P2RY6, PADI3, PCOLCE2, PCSK9, PDK4, PEG10, PLCE1, PLD5, PORCN, PPARG, PPP1R3C, PPP1R9A, PRCD, PRDM8, PRTFDC1, PWWP3B, RAB38, RIIAD1, RNF182, RNLS, RRAGB, S100A6, SCIN, SEMA5A, SEMA6C, SGCE, SLC26A2, SLC29A1, SLC2A12, SLC38A11, SLC9A7, SMPX, SRPX, SSPN, TCEA3, TFPI2, TRIM2, TRIM68, TUBB6, UAP1L1, ZNF185, ZNF483, ZSCAN31

Column: mmc3.xls-HCC_SMAD3_DNA_Me-HCC-unique_genes
Genes (23): APOBEC3A_B, C9orf152, CDH3, CORO2A, FOXA1, GJB3, HES1, MMP13, MRE11, MTSS1, MUC16, MYH14, NEURL1B, PALMD, PRSS22, PSIP1, RIOX2, RMI2, SLC5A1, SPINT1, TRIP13, TRPV6, URB1

Column: mmc3.xls-HCC_SMAD3_DNA_Me-Unnamed_1
Genes (5): ENDOD1, GRAMD2A, IRF6, LPCAT2, SULF2

Column: mmc3.xls-HCC_SMAD3_DNA_Me-Unnamed_2
Genes (33): ARHGAP44, ARK2C, ATAD2, CITED4, COBL, CSMD1, CTPS1, DBN1, EIF2B3, ENPP4, EXOSC2, FAM181B, FSCN1, GOLT1A, H3C4, HOXC13, HPRT1, IGFBP5, LAMB1, MAMLD1, MATN2, MFSD1, NAV2, NECTIN4, PLXNA3, PRKCZ, RTL8C, SERPINB5, SETBP1, SHOC1, SLC40A1, SLC6A8, TGM2

Column: mmc2.xls-MDA_1h_TGFb-Control_DEG-Symbol
Caption: a small fraction is commonly regulated in both BTIC types (“shared” genes) (Figure 1C; **Table S1**)  Table S1. Dynamics of TGF-β-Mediated Gene Expression in BTICs, Related to Figure 1An Excel file providing the lists of TGFβ-dependent genes at four different time points (1h, 3h, 6h and 24h) upon pathway induction, in MDA-MB-231 and HCC-1954 BTICs
Genes (15): BHLHE40, CSRNP1, GADD45B, HES1, ID1, ID3, JUNB, KLF10, RHOB, SERTAD1, SIK1, SMAD7, SPRY1, TMEM88, ZNF184

Column: mmc2.xls-MDA_1h_TGFb-Control_DEG-Gene_refseq
Genes (16): BHLHE40, CSRNP1, GADD45B, HES1, ID1, ID3, JUNB, KLF10, NR6A1, RHOB, SERTAD1, SIK1, SMAD7, SPRY1, TMEM88, ZNF184

Column: mmc2.xls-MDA_3h_TGFb-Control_DEG-Symbol
Genes (157): ABL1, ACOX3, ADORA2B, ADRB2, AIMP1, ANGPTL4, ARID5B, AXIN2, BAMBI, BCL11A, BCL6, BCOR, BIRC3, BLOC1S2, BMP4, BPGM, C3orf52, CA2, CACHD1, CBX2, CCDC32, CCDC93, CCN2, CCRL2, CDC42EP3, CDK5R1, CITED2, CNKSR3, CSF2, CXXC5, CYTH1, DAAM1, DDB2, DNAJB5, DRICH1, DUSP4, DUSP5, EDN1, EFNA4, EGR2, EGR3, EPHA4, ETS2, FGFRL1, FOSL1, FOXA2, FOXO1, FOXS1, FRAT2, FRMD3, FRMD6, FSTL3, FZD2, GADD45B, GADD45G, GET3, HEY2, ID1, ID3, IL1A, IMP3, INAVA, IRF1, IRS1, IRX3, IRX5, ITPR1, IVNS1ABP, JAG1, JUN, JUNB, KAT6A, KBTBD11, KCTD11, KDM6B, KLF11, KLF4, KLHL26, LBH, LDLR, LEMD3, LIPT2, LMCD1, LRATD2, LRRC8C, MNDA, MNT, MOB3C, MXD1, NCOR2, NEDD9, NET1, NGF, NR2F2, NRIP1, NUAK1, OSR1, P2RY2, PDGFA, PDGFB, PHLDB1, PLAU, PLPP3, PNP, PPP1R13L, PPP1R14C, PPP1R15A, PRAG1, PRICKLE1, PRICKLE2, PRR5L, PTGER4, PTGS2, RARA, RHOB, RND3, SCHIP1, SERPINE1, SERTAD1, SERTAD2, SGK1, SIK1, SKIL, SLC20A1, SLC2A3, SMAD6, SMAD7, SMOX, SMURF1, SNAI1, SNAI2, SNAPC2, SOCS2, SOX4, SPEN, SPRY1, SPSB1, SSH1, STAMBPL1, TBPL1, TENT5B, TEX47, TFAP2C, TFPI2, TGFBR2, TIAM2, TMCC3, TMEM88, TNFRSF12A, TOB1, TRIB2, TRIML2, TSHZ1, TUFT1, UGCG, VAMP1, VASN

Column: mmc2.xls-MDA_3h_TGFb-Control_DEG-Gene_refseq
Genes (160): ABL1, ACOX3, ADORA2B, ADRB2, AIMP1, ANGPTL4, ARID5B, AXIN2, BAMBI, BCL11A, BCOR, BIRC3, BLOC1S2, BMP4, BPGM, C3orf52, CA2, CACHD1, CBX2, CCDC32, CCDC93, CCN2, CCRL2, CDC42EP3, CDK5R1, CITED2, CNKSR3, CORO7-PAM16, CSF2, CXXC5, CYTH1, DAAM1, DDB2, DNAJB5, DRICH1, DUSP4, DUSP5, EDN1, EFNA4, EGR2, EGR3, EPHA4, ETS2, FGFRL1, FOSL1, FOXA2, FOXO1, FOXP1, FOXS1, FRAT2, FRMD3, FRMD6, FSTL3, FZD2, GADD45B, GADD45G, GET3, HEY2, ID1, ID3, IL1A, IMP3, INAVA, IQCJ-SCHIP1, IRF1, IRS1, IRX3, IRX5, ITPR1, IVNS1ABP, JAG1, JUN, JUNB, KAT6A, KBTBD11, KCTD11, KDM6B, KLF11, KLF4, KLHL26, LBH, LDLR, LEMD3, LIPT2, LMCD1, LRATD2, LRRC8C, MNDA, MNT, MOB3C, MXD1, NCOR2, NEDD9, NET1, NGF, NR2F2, NR6A1, NRIP1, NUAK1, OSR1, P2RY2, PDGFA, PDGFB, PHLDB1, PLPP3, PLXNA2, PNP, PPP1R13L, PPP1R14C, PPP1R15A, PRAG1, PRICKLE1, PRICKLE2, PRR5L, PTGER4, PTGS2, RARA, RHOB, RND3, SERPINE1, SERTAD1, SERTAD2, SGK1, SIK1, SKIL, SLC20A1, SLC2A3, SMAD6, SMAD7, SMIM13, SMOX, SMURF1, SNAI1, SNAI2, SNAPC2, SOCS2, SOX4, SPEN, SPRY1, SPSB1, SSH1, STAMBPL1, SUN1, TBPL1, TENT5B, TFAP2C, TFPI2, TGFBR2, TIAM2, TMCC3, TMEM88, TNFRSF12A, TOB1, TRIB2, TRIML2, TSHZ1, TUFT1, UGCG, VAMP1, ZNF804B

Column: mmc2.xls-MDA_6h_TGFb-Control_DEG-Symbol
Genes (483): ABCA1, ABCB9, ABHD17C, ABL1, ABLIM3, ACKR3, ACOX3, ADAM19, ADAM8, ADAMTS6, ADORA2B, AFAP1L2, AIM2, AKAP13, AKNAD1, ALDH3A2, ALOX5AP, ANGPTL4, ANKLE2, ANKRD28, ANOS1, ANXA8, APCDD1L, ARHGAP31, ARL4C, ARMCX1, ARV1, ASB8, ATOSB, ATP1B1, ATP6V0B, AVPI1, B4GALT1, BAG3, BCAS4, BCL11A, BCL3, BHLHE40, BLOC1S2, BMAL1, BMF, BMP2, BMP4, BMP6, BMPR2, BPGM, BYSL, C1orf198, C3orf52, C5orf34, C5orf46, CA2, CABLES1, CABLES2, CAGE1, CALB2, CAPRIN2, CASP1, CAVIN2, CBR3, CBX4, CCDC102A, CCDC32, CCDC85A, CCN2, CCRL2, CDC25B, CDC42EP3, CDC42EP4, CDC42SE1, CDK5R1, CDK6, CDKN1B, CDS1, CHN2, CHRNA9, CHST15, CILK1, CITED2, CMBL, CMKLR1, CMKLR2, CMTM3, CMTM8, CNKSR3, COL16A1, COL1A1, COL27A1, COL4A1, COL4A2, CPNE8, CSF1R, CSRNP1, CTDSPL, CUL9, CYP1B1, CYP26B1, CYTH1, DAAM1, DCLRE1A, DDB2, DDI2, DEPP1, DIS3L, DLGAP4, DNAJB5, DNM1L, DNTTIP1, DOCK10, DUSP1, DYRK2, E2F2, E2F7, EDN1, EFNA1, EFNB2, EFR3B, ELL2, EPHA4, EPHB4, EPSTI1, ESM1, ETS2, EVA1A, EVA1C, EYA1, FAM111A, FAM167A, FAT1, FERMT1, FERMT2, FGFRL1, FHL3, FLNC, FNDC3A, FNDC3B, FOXA2, FOXS1, FRMD4A, FRMD6, FSTL1, FSTL3, FURIN, FZD2, FZD8, GADD45A, GADD45B, GALK2, GBP1, GFOD1, GFPT2, GGA2, GLI2, GNPDA1, GPAM, GPR162, GPSM2, GRB10, GRPEL1, GULP1, HBEGF, HECW2, HELZ2, HEXIM2, HIVEP1, HMOX1, HNMT, HOMER2, HPCAL1, HS1BP3, HSF2BP, HTN1, HTN3, IFI16, IFT172, IGDCC4, IGFBP1, IL36RN, IL6, IMPA2, INAVA, INF2, INPP4B, INSC, IRF1, IRF2BPL, IRS1, IRX3, IRX5, ITGA5, ITGAV, ITPKA, ITPR1, IVNS1ABP, IZUMO1, JADE2, JAG1, JARID2, JMJD6, JUNB, KBTBD11, KCTD11, KDM6B, KIAA0513, KIAA1217, KIAA1671, KLF9, KLHL4, KPNA7, KRT17, KRT18, LAMA5, LAMC2, LBH, LDAH, LIMA1, LIPG, LMCD1, LPIN1, LRIG1, LRP5, LRRC20, LRRC37B, LRRC8C, LTBP2, LYSMD2, MAP3K1, MAP3K13, MAP3K4, MAP3K5, MARS2, MB21D2, MBNL2, MBOAT2, MBP, MCEE, MELTF, MERTK, MESP1, MEX3B, MIDEAS, MKNK2, MLLT11, MNDA, MOB3A, MTCL2, MYADM, MYBL1, MYC, MYL10, MYL4, MYO10, N4BP2L2, NAV3, NCBP3, NCK2, NCOA7, NCOR2, NCS1, NDP, NEDD9, NEIL3, NEMP1, NET1, NFIB, NGF, NHERF1, NHERF2, NHLRC3, NIPAL1, NKX3-2, NOCT, NPAS2, NR2F2, NR3C2, NRIP1, NRROS, NT5DC2, NXN, ODAPH, OGFR, OR2S2, ORMDL2, OSGIN1, OTUB2, P2RY6, P4HTM, PAG1, PALLD, PANK1, PARP10, PARP4, PCDH20, PCNX1, PDGFA, PDGFB, PDGFC, PDK4, PEA15, PHF21A, PHLDA1, PHLDB1, PID1, PIK3CD, PLAU, PLCL2, PLCXD1, PLEK2, PLEKHA1, PLEKHA7, PLEKHH3, PLIN2, PLPP3, PMEPA1, PNP, PODXL, POLM, POP1, POTEC, PPARGC1A, PPP1R13L, PPP1R14C, PRDM8, PRKAB2, PROSER2, PRR23A, PRR5L, PTHLH, PTK2, PWWP3B, PXDC1, RAB11FIP1, RAB27B, RAB9B, RARB, RASL10A, RBM24, RBMS1, RFTN1, RGL1, RGS17, RGS4, RHBDF2, RHOB, RHOU, RIGI, RIN1, RIN2, RITA1, RMND5A, RND3, RNF24, RRAS2, RUSC2, SAC3D1, SACK1A, SASH1, SASS6, SCHIP1, SDC1, SEMA3A, SEMA3C, SERPINE1, SERPINE2, SERTAD1, SFR1, SGK1, SH2D2A, SH3BP5L, SH3PXD2A, SH3RF1, SHC3, SHISA2, SIAH2, SIK1, SIX5, SKIL, SLAIN1, SLC20A1, SLC22A5, SLC25A42, SLC35F2, SLC43A3, SLC7A6, SLCO4A1, SLCO5A1, SLF2, SLITRK4, SLITRK5, SLX4IP, SMAD3, SMAD7, SMOX, SNAI2, SNX21, SNX25, SOCS2, SOWAHC, SOX4, SOX9, SPDL1, SPG11, SPHK1, SPRY1, SPSB1, SRC, SRGAP1, SRGAP2, SSH2, ST3GAL1, ST3GAL5, STAMBPL1, STK17B, STK38L, SULT1B1, SVIL, SYNE3, SYNJ2, SYTL2, TACC2, TAGLN, TAGLN3, TANC2, TBC1D2B, TBC1D8, TENT5B, TENT5C, TES, TFAP2C, TGFA, TGFB2, TGFBI, TGFBR2, TGFBR3, THAP10, TIAM2, TLR5, TMCC3, TMEM156, TMEM218, TMEM88, TNC, TNFRSF12A, TNFRSF14, TNFRSF21, TNRC6B, TOM1, TPM1, TRIB1, TRIB2, TRIML2, TRPV1, TSC1, TSHZ1, TSPAN14, TTC13, TTPAL, TUBA4A, TUBB2B, TUBG2, TUFT1, UBAC1, UBE2L6, UBL3, UCK2, ULK1, UQCC1, VASH1, VASN, VGLL3, VIP, VIPR1, WDR33, WFS1, WNT3, WNT5B, YPEL2, YRDC, ZC2HC1C, ZNF185, ZNF586, ZNF697, ZNF718

Column: mmc2.xls-MDA_6h_TGFb-Control_DEG-Gene_refseq
Genes (484): ABCA1, ABCB9, ABHD17C, ABL1, ABLIM3, ACKR3, ACOX3, ADAM19, ADAM8, ADAMTS6, ADORA2B, AFAP1L2, AIM2, AKAP13, AKNAD1, ALDH3A2, ALOX5AP, ANGPTL4, ANKLE2, ANKRD28, ANOS1, ANXA8, APCDD1L, ARHGAP31, ARL4C, ARMCX1, ARV1, ASB8, ATOSB, ATP1B1, ATP6V0B, AVPI1, B4GALT1, BAG3, BCAS4, BCL11A, BCL3, BHLHE40, BLOC1S2, BMAL1, BMF, BMP2, BMP4, BMPR2, BPGM, BYSL, C1orf198, C3orf52, C5orf34, C5orf46, CA2, CABLES1, CABLES2, CAGE1, CALB2, CAPRIN2, CASP1, CAVIN2, CBX4, CCDC102A, CCDC32, CCDC85A, CCN2, CCRL2, CDC25B, CDC42EP3, CDC42EP4, CDC42SE1, CDK5R1, CDK6, CDKN1B, CDS1, CHN2, CHRNA9, CHST15, CILK1, CITED2, CMBL, CMKLR1, CMKLR2, CMTM3, CMTM8, CNKSR3, COL16A1, COL1A1, COL27A1, COL4A1, COL4A2, CORO7-PAM16, CPNE8, CSF1R, CSRNP1, CTDSPL, CUL9, CYP1B1, CYP26B1, CYTH1, DAAM1, DCLRE1A, DDB2, DDI2, DIS3L, DLGAP4, DNAJB5, DNM1L, DNTTIP1, DOCK10, DUSP1, DYRK2, E2F2, E2F7, EDN1, EFNA1, EFNB2, EFR3B, ELL2, EPHA4, EPHB4, EPSTI1, ESM1, ETS2, EVA1A, EVA1C, EYA1, FAM111A, FAM227B, FAT1, FERMT1, FERMT2, FGFRL1, FHL3, FLNC, FNDC3A, FNDC3B, FOXA2, FOXP1, FOXS1, FRMD4A, FRMD6, FSTL1, FSTL3, FURIN, FZD2, FZD8, GADD45A, GADD45B, GBP1, GFOD1, GFPT2, GGA2, GLI2, GNPDA1, GPAM, GPR162, GPSM2, GRB10, GRPEL1, GULP1, HBEGF, HECW2, HELZ2, HEXIM2, HIVEP1, HMOX1, HNMT, HOMER2, HPCAL1, HS1BP3, HSF2BP, HTN1, HTN3, IFI16, IFT172, IGDCC4, IGFBP1, IL36RN, IL6, IMPA2, INAVA, INF2, INPP4B, INSC, IQCJ-SCHIP1, IRF1, IRF2BPL, IRS1, IRX3, IRX5, ITGAV, ITPKA, ITPR1, IVNS1ABP, IZUMO1, JADE2, JAG1, JARID2, JMJD6, JUNB, KBTBD11, KCTD11, KDM6B, KIAA0513, KIAA1217, KIAA1671, KLF9, KLHL4, KPNA7, KRT17, KRT18, LAMA5, LAMC2, LBH, LDAH, LIMA1, LIPG, LMCD1, LPIN1, LRIG1, LRP5, LRRC20, LRRC37B, LRRC49, LRRC8C, LTBP2, LYSMD2, MAP3K1, MAP3K13, MAP3K4, MAP3K5, MARS2, MB21D2, MBNL2, MBOAT2, MBP, MCEE, MELTF, MERTK, MESP1, MEX3B, MIDEAS, MKNK2, MLLT11, MNDA, MOB3A, MOK, MTCL2, MYADM, MYBL1, MYC, MYL10, MYL4, MYO10, N4BP2L2, NAV3, NCBP3, NCK2, NCOA7, NCOR2, NCS1, NDP, NEDD9, NEIL3, NEMP1, NET1, NFIB, NGF, NHERF1, NHERF2, NHLRC3, NIM1K, NIPAL1, NKX3-2, NOCT, NPAS2, NQO2, NR2F2, NR3C2, NR6A1, NRIP1, NRROS, NT5DC2, NXN, ODAPH, OGFR, OR2S2, ORMDL2, OSGIN1, OTUB2, P2RY6, P4HTM, PAG1, PALLD, PANK1, PARP10, PARP4, PCDH20, PCNX1, PDGFA, PDGFB, PDGFC, PDK4, PEA15, PHF21A, PHLDA1, PHLDB1, PID1, PIK3CD, PLCL2, PLCXD1, PLEK2, PLEKHA1, PLEKHA7, PLEKHH3, PLIN2, PLPP3, PMEPA1, PNP, PODXL, POLM, POP1, POTEC, PPARGC1A, PPP1R13L, PPP1R14C, PRDM8, PRKAB2, PROSER2, PRR23A, PRR5L, PTHLH, PTK2, PWWP3B, PXDC1, RAB11FIP1, RAB27B, RAB9B, RARB, RASL10A, RASSF4, RBM24, RBMS1, RFTN1, RGL1, RGS17, RGS4, RHBDF2, RHOB, RHOU, RIGI, RIN1, RIN2, RITA1, RMND5A, RND3, RNF24, RRAS2, RUSC2, SAC3D1, SACK1A, SASH1, SASS6, SDC1, SEMA3A, SEMA3C, SERPINE1, SERPINE2, SERTAD1, SFR1, SGK1, SH2D2A, SH3BP5L, SH3PXD2A, SH3RF1, SHC3, SHISA2, SIAH2, SIK1, SIX5, SKIL, SLAIN1, SLC20A1, SLC22A5, SLC25A42, SLC35F2, SLC43A3, SLC7A6, SLCO4A1, SLCO5A1, SLF2, SLITRK4, SLITRK5, SLX4IP, SMAD3, SMAD7, SMIM13, SMOX, SNAI2, SNX21, SNX25, SOCS2, SOWAHC, SOX4, SOX9, SPDL1, SPG11, SPHK1, SPRY1, SPSB1, SRC, SRGAP1, SRGAP2, SSH2, ST3GAL1, ST3GAL5, STAMBPL1, STK17B, STK38L, SULT1B1, SVIL, SYNE3, SYNJ2, SYTL2, TACC2, TAGLN, TAGLN3, TANC2, TBC1D2B, TBC1D8, TENT5B, TENT5C, TES, TFAP2C, TGFA, TGFB2, TGFBI, TGFBR2, TGFBR3, TIAM2, TLR5, TMCC3, TMEM156, TMEM218, TMEM88, TNC, TNFRSF12A, TNFRSF14, TNFRSF21, TNRC6B, TOM1, TPM1, TRIB1, TRIB2, TRIML2, TRPV1, TSC1, TSHZ1, TSPAN14, TTC13, TTPAL, TUBA4A, TUBB2B, TUBG2, TUFT1, UBAC1, UBE2L6, UBL3, UCK2, ULK1, UQCC1, VASH1, VGLL3, VIP, VIPR1, WDR33, WFS1, WNT3, WNT5B, YPEL2, YRDC, ZC2HC1C, ZNF185, ZNF586, ZNF697, ZNF718
